Gene lists read by software from the paper's tables and supplementary files (Rummagene). Names were converted to human gene symbols, whatever the organism studied; row order is not kept.

Genes (23): CST3, DNM3, CLU, MADD, CFH, UMOD, AP2A2, PBX2, IDE, PPARG, HFE, COMT, CST9, NFKBIL1, AGPAT1, BDNF, CX3CR1, RHOA, PPT2, CETP, PLCG1, LIPA, LTA
Column: Table_7.XLSX-MAF_Chi2test_of_49SNP-Overlapped_or_Nearset_Mapped_gene
Caption: Click here for additional data file

Genes (130): MTHFR, STEAP1B, PIGC, NDUFAF6, NOS3, AKT1, TNF, PNP, TGFB1, CST9, PLCG1, CFH, LEPR, ICAM5, CYP17A1, SRR, WBP1L, MYBPC3, NFKBIL1, APEX1, IDE, UBE2D3, MPHOSPH9, APOC1, ACP2, PRRT1, LIPG, CAPN10, SORCS1, TBC1D16, ATP6V1G2, ESR2, EPHX2, ZBTB42, CISD2, APOE, OSGEP, NR1H3, GLYATL1, UMOD, NECTIN2, BORCS7, STOML1, PRDM16, CELSR2, GSTP1, IL6R, NSRP1, ABCA1, CAMK1, PIP4P1, EGFL8, LIPA, CBFA2T3, ICAM1, WNT16, APOC4, AP2A2, DRD3, CALCOCO2, ADAM19, CST3, CD33, DNM3, PLEKHA1, AMT, AGER, APOC2, ZPR1, TCTA, TOMM40, ANK1, ATP5MC1, PITPNM2, LPL, IRS1, ADCY5, SREBF1, TMEM120A, CLPTM1, ANKK1, CR1, PON1, LTA, CLU, EFCAB5, TP53, NICN1, HFE, DDB2, MADD, PAX4, ICAM4, CX3CR1, GHRL, CCR2, GPX1, APOA5, PON2, RHOA, OGG1, B9D2, MMP3, GLYATL2, TP53INP1, AGPAT1, PBX2, STYXL1, COMT, ABCG2, IL1B, GCKR, AGT, POR, MUC19, CETP, RNF5, BDNF, DIO2, PSRC1, ABCA7, PML, TMEM91, AHSG, PPT2, PPARA, KCNG2, PPARG, ARHGAP45, IL6
Column: Table_2.XLSX-Table1_VEP_annotation-SYMBOL; Table_2.XLSX-Table1_VEP_annotation-Gene; Table_2.XLSX-Table1_VEP_annotation-HGNC_ID
Caption: variants. A total of 46 genes were replicated in different studies (Supplementary file 1; **Tables 2**)  Click here for additional data file

Genes (89): HFE, MPHOSPH9, ANKK1, NFKBIL1, DRD3, CR1, WNT16, APOA5, NDUFAF6, IDE, NOS3, ADAM19, IL6, ABCA7, DNM3, COMT, PPARG, UMOD, AGPAT1, ICAM1, PPARA, PLCG1, ACP2, SREBF1, APEX1, CX3CR1, LIPA, STYXL1, CELSR2, CLU, CYP17A1, OGG1, TOMM40, BORCS7, NSRP1, TCTA, CAPN10, AHSG, GCKR, IRS1, ESR2, GPX1, LPL, SORCS1, DDB2, ABCG2, PON1, ATP5MC1, PPT2, MYBPC3, PLEKHA1, ADCY5, GHRL, ANK1, B9D2, GSTP1, EPHX2, SRR, PAX4, MMP3, POR, AGT, LIPG, APOC2, EGFL8, CLPTM1, NECTIN2, IL6R, CFH, MTHFR, CALCOCO2, AGER, PON2, AMT, CST3, NR1H3, MADD, UBE2D3, AP2A2, TGFB1, PML, LEPR, CETP, RNF5, TP53, EFCAB5, TP53INP1, ABCA1, DIO2
Column: Table_2.XLSX-Table_5_SNPinfo_annotation-Nearby_Gene
Caption: variants. A total of 46 genes were replicated in different studies (Supplementary file 1; **Tables 2**)  Click here for additional data file

Genes (5): CELSR2, GPX1, OGG1, RNF5, NECTIN2
Column: Table_2.XLSX-Table_6_miRdSNP_annotation-Gene
Caption: variants. A total of 46 genes were replicated in different studies (Supplementary file 1; **Tables 2**)  Click here for additional data file

Genes (104): PPARG, CCR2, AGT, PPARA, PLPPR4, IDE, CBFA2T3, LTA, CAPN10, PRRT1, CD33, CR1, ANKK1, ADCY5, IL6R, PITPNM2, TOMM40, CST3, IL6, TGFB1, PML, MPHOSPH9, OSGEP, LEPR, KCNG2, RHOA, STYXL1, UMOD, PRDM16, TP53INP1, WNT16, NSRP1, PLCG1, DDB2, TBC1D16, ESR2, PLEKHA1, SREBF1, PPT2, ICAM1, PAX4, EFCAB5, APOC2, ICAM5, PON1, DNM3, APOE, CLU, GSTP1, MADD, AKT1, HFE, EPHX2, GHRL, PBX2, AGPAT1, CLPTM1, AP2A2, ZPR1, IL1B, LPL, BDNF, ABCA1, SORCS1, LIPG, NOS3, ABCG2, PON2, COMT, ABCA7, BORCS7, MTHFR, NECTIN2, CFH, CELSR2, CAMK1, LIPA, B9D2, TP53, ANK1, GCKR, WBP1L, MUC19, AHSG, DIO2, POR, NDUFAF6, APOC1, MUC12, CST9, NFKBIL1, MMP3, DRD3, ADAM19, CALCOCO2, ACP2, CISD2, CX3CR1, SRR, UBE2D3, CETP, GLYATL2, ATP5MC1, IRS1
Column: Table_1.docx-1-Mapped_Gene
Caption: Figure 2. Finally, 59 publications were included in the present study (Supplementary file 1; **Table 1**)  Click here for additional data file

Genes (336): RNF5, RP1, ANK1, OLA1, RPL17, TNF, ABCG2, CD2AP, GJA1, PLCB1, PPARA, PRDM16, DPYD, MIB1, SNRPF, AK9, TTR, SVIL, YY1, NMD3, PAPPA, ABCG1, ADCY5, GTF2H2C, UMOD, CFAP251, CCDC148, SOS1, APOA4, LRRK2, TRIM31, VWF, MAP3K7, POR, CHRNA5, GCKR, PICALM, PML, GEM, GABPA, SCUBE2, APEX1, MED23, AGPAT1, CNOT7, C1QB, PLEKHA1, MERTK, IL1B, PTCHD4, HIGD1A, CARTPT, PPARG, TNPO1, APOE, BIN1, KREMEN1, CLN6, S100A8, OSGEP, GREB1, IDE, ATM, TBC1D16, TSNAX, PAX4, XRCC5, MMP9, ABCA1, OTUD4, TP53INP1, MUC12, GFAP, VEGFA, GARNL3, SLIT3, AMT, KIZ, APOC2, RYK, HERC4, DDB2, SERF1B, NOS3, BBS10, NFKBIL1, GATA2, IL6R, NAALADL1, H2BC11, PPY, TMED7, SNTB2, DAB1, DNM3, SORCS1, TGFB1, DIAPH3, PLPP3, CR1, MUC19, RXFP4, TP63, NDUFAF6, PRP4K, DNAJB14, ABCA8, AP5M1, CRP, HMOX1, CELSR2, IDH3A, UBE2W, DPF3, ATP5MC1, NSRP1, APOB, GLS, PPM1A, MRAS, INS, GPX1, VCP, TOMM40, APOC1, PDE3B, GHRL, AKT1, PLPPR4, TCEA1, MADD, KCNG2, AHCY, ADCY9, CNTNAP5, CST9, CIP2A, AP2A2, CDKN1B, COMMD10, MTHFR, ITGA4, KCTD7, COMT, APP, HINFP, ATAD1, BTNL2, PSEN1, INPP4B, NAV2, IRS1, NUDT21, C2orf80, LPA, MPHOSPH9, SFN, DPM1, FOXL1, PRNP, APOA1, SLCO1B1, SREBF1, SERPINA1, BORCS7, CD44, PPM1B, UBE2D3, PKIA, AKAP11, A2M, TNNI3, CISD2, TIMD4, HSD11B1, SOD2, FOXC1, LIPG, CALM1, CALCOCO2, RAPGEF3, LPL, KCNIP1, ZPR1, ITIH2, EPHA5, TACC2, PBX2, RBX1, LEPR, MAPT, APOA5, CLU, BDNF, SAMD4A, PRKAA2, ZNF480, MMP3, IL6, GNA13, PITPNM2, MORC3, SHLD2, RBPMS2, CX3CR1, CP, BCLAF1, AGT, SLC22A9, KCNJ16, RHOA, EFCAB5, PLCG1, AMD1, CCR2, F5, GSTP1, PTPN22, ACAD11, PTPRD, ADAM19, CFH, COMMD8, TCF7L2, SOCS4, RTTN, ANKK1, ITGB2, TRIM13, AGPAT5, RAB40C, C4A, CAPRIN1, LAMA4, ANKH, LTA, ICAM1, CLEC2D, NECTIN2, HP, SLC6A1, TMEM91, PPEF1, NUP160, DIO2, PON1, PPT2, CST3, MRPS6, ARHGAP20, DRD3, SERPINA3, WBP1L, CBFA2T3, FSCN3, RUSC1, SAA1, CRHBP, EPHX2, SCD5, SRR, TXN, B9D2, PON2, EIF3J, NR1H3, CAPN10, EFCAB3, PPP2R3C, ICAM5, SP4, OGG1, BTBD1, HHEX, ESR2, VCAM1, HFE, ADRA1B, GLYATL2, CAMK1, ZBTB16, LBP, TIPRL, ADSS2, SGCZ, PRRT1, TIA1, NAIP, DCK, ITIH1, G3BP2, CCNC, GHR, PPP2CA, FNDC3A, SNRNP27, CACNG3, STYXL1, TP53, ADIPOQ, ZNF654, MRPS30, MICB, SLC25A36, CLPTM1, IFI16, ZC3H4, BTBD16, WNT3A, SST, CBLN4, EGFL8, PSEN2, MYBPC3, CETP, SORL1, CDH13, DUSP9, TSHR, ETNK1, CAMK2D, CACNA1S, KCNMB1, ICAM4, AGER, CYP17A1, WNT16, ADAMTS12, PCSK1, ABCA7, LIPA, LRRN3, TBC1D9, AHSG, ACP2, SMN2
Column: Table_1.docx-2-Gene_Symbole
Caption: Figure 2. Finally, 59 publications were included in the present study (Supplementary file 1; **Table 1**)  Click here for additional data file

Genes (5): ABCG2, CHRNA5, MTHFR, COMT, APOE
Column: fnagi-15-1114810.pdf-1-Mapped

Genes (7): TP53, CX3CR1, CST3, MTHFR, NOS3, APOE, HFE
Column: fnagi-15-1114810.pdf-2-Mapped

Genes (6): RNF5, GPX1, NECTIN2, POR, CELSR2, OGG1
Column: fnagi-15-1114810.pdf-4-Mapped_gene

Genes (9): CLU, CFH, PPARG, RHOA, BDNF, PLCG1, PBX2, DNM3, CST9
Column: Table_6.XLSX-Table_7-Overlapped_or_Nearset_Mapped_gene
Caption: a potential effect on miRNA-binding sites (Table 4). All the identified SNPs, except one (rs**6**)  Click here for additional data file

Paper: PMC10277480
